Paper: PMC11749665 (part 7 of 8)
Source: Rummagene, which extracts columns of genes from supplementary tables. Genes are given as human symbols even where the study used another organism, and not in the table's order.

Column: lnac037_suppl_Supplementary_Table_S3.xlsx-scMarker-Smooth_muscle_cell_TAGLN_high
Genes (1879): A2M, A4GALT, AAK1, ABCA3, ABHD17B, ABHD2, ABR, ABTB1, ACADSB, ACADVL, ACAN, ACAT1, ACKR1, ACO2, ACOT2, ACP5, ACP6, ACSL3, ACSS1, ACSS2, ACTA1, ACTA2, ACTB, ACTC1, ACTG2, ACTN1, ACTN4, ACTR1B, ACTR2, ACTR3, ACYP1, ACYP2, ADAMTS1, ADAMTS4, ADAP2, ADARB1, ADCY3, ADCY4, ADCY5, ADCY6, ADGRE5, ADGRF5, ADGRG1, ADGRL4, ADI1, ADIRF, ADPRH, ADRA2A, ADRA2B, ADRB1, ADRB2, AEBP1, AFAP1L2, AGER, AGR3, AGT, AIF1L, AIG1, AIP, AK1, AK5, AKAP1, AKAP6, AKT3, AKTIP, ALDH2, ALDH4A1, ALDOA, ALG13, ALKAL2, ALOX5AP, ALPK3, ALS2CL, AMIGO2, AMN1, ANAPC15, ANAPC16, ANGPT1, ANGPT2, ANGPT4, ANK3, ANKRD29, ANO1, ANXA11, ANXA6, ANXA7, AOC3, AOPEP, AP3M2, APBB2, APLP2, APOLD1, AQP1, AQP2, AQP3, AQP4, AQP7, ARAP3, ARF3, ARFIP1, ARHGAP1, ARHGAP10, ARHGAP15, ARHGAP17, ARHGAP24, ARHGAP29, ARHGAP31, ARHGAP9, ARHGDIB, ARHGEF10L, ARHGEF17, ARHGEF2, ARHGEF25, ARHGEF6, ARHGEF7, ARHGEF9, ARID5A, ARL2, ARL3, ARLN, ARPC1A, ARPC1B, ARPC2, ARPC4, ARPC5, ARPP19, ARRDC2, ARVCF, ASAH1, ASB2, ATE1, ATF3, ATF7, ATOH8, ATP10A, ATP1A2, ATP1B2, ATP2A2, ATP2A3, ATP2B4, ATP5F1A, ATP5F1B, ATP5F1D, ATP5IF1, ATP5ME, ATP5MG, ATP5MK, ATP5PD, ATP5PF, ATP5PO, ATP6AP1, ATP6AP2, ATP6V0A4, ATP6V0E2, ATP6V1B1, ATP6V1E1, ATP6V1G3, ATP8B1, ATPAF1, AURKAIP1, AVPR1A, AZGP1, B2M, B3GNT2, B4GALNT1, BAD, BAG1, BBLN, BBOX1, BBX, BCAM, BCAP29, BCAP31, BCAS2, BCAS3, BCAS4, BCL2L1, BCL2L2, BCL6, BCL6B, BCL7B, BCOR, BECN1, BEND7, BGN, BHLHE40, BIRC3, BLVRA, BMP5, BMPR2, BORCS6, BORCS8, BRK1, BRMS1L, BRSK2, BST2, BTBD3, BTC, BTG1, BTG2, BTN2A1, BTNL9, C11orf96, C12orf75, C1QA, C1QB, C1QTNF1, C1orf116, C1orf162, C1orf198, C1orf35, C1orf54, C22orf39, C2CD4B, C4BPA, C5orf24, C8orf88, C9orf78, CA2, CA4, CABIN1, CABP1, CACNA1C, CACNA1H, CACNB2, CALB1, CALCOCO1, CALCOCO2, CALCRL, CALD1, CALHM2, CALM1, CALM2, CALM3, CAMK1, CAMK2G, CAMTA1, CAP1, CAP2, CAPS, CAPZA2, CAPZB, CARD16, CARD19, CARHSP1, CASC3, CASKIN2, CASP9, CASQ2, CASZ1, CAT, CAV1, CAV2, CAVIN1, CAVIN2, CAVIN3, CBFA2T3, CBL, CBLN1, CBR1, CBX6, CBX7, CCDC107, CCDC124, CCDC3, CCDC50, CCDC69, CCDC85B, CCDC91, CCL18, CCL19, CCL2, CCL21, CCL23, CCL3, CCL3L3, CCL4, CCL4L2, CCL5, CCL8, CCND1, CCNDBP1, CCNH, CCNI, CCR7, CCSER2, CD14, CD151, CD163L1, CD2, CD24, CD247, CD2AP, CD300LG, CD36, CD37, CD3D, CD3E, CD4, CD40, CD46, CD52, CD53, CD58, CD59, CD69, CD74, CD82, CD9, CD93, CD96, CDC14B, CDC37L1, CDC42BPB, CDC42EP3, CDC42EP4, CDC42SE2, CDC73, CDH1, CDH13, CDH16, CDH5, CDH6, CDK18, CDK2AP2, CDKN1A, CDKN1B, CDKN2C, CDS2, CEACAM1, CEBPD, CEP63, CFAP276, CFAP36, CFAP97, CFL1, CFL2, CFLAR, CH25H, CHCHD10, CHD4, CHLSN, CHMP2A, CHMP3, CHMP4B, CHMP4C, CHRAC1, CHURC1, CIAO2B, CIB1, CISD1, CISD3, CKB, CKMT2, CLASP2, CLCNKB, CLDN18, CLDN3, CLDN4, CLDN5, CLDN7, CLDN8, CLEC14A, CLIC1, CLIC4, CLMN, CLTB, CLTRN, CLU, CLYBL, CMKLR1, CNBP, CNGA1, CNN1, CNNM2, CNOT7, COBLL1, COL18A1, COL4A1, COL4A2, COL4A6, COMMD7, COMTD1, COPS6, COPS7A, COPS9, COQ10A, CORO1B, COX14, COX17, COX20, COX4I1, COX4I2, COX5A, COX5B, COX6A1, COX6A2, COX6B1, COX6C, COX7A1, COX7A2, COX7B, COX7C, COX8A, COXFA4, COXFA4L2, CPA3, CPEB2, CPEB4, CPED1, CPM, CPNE2, CPPED1, CPT1A, CREB3, CREM, CRHBP, CRIM1, CRIP2, CRISP3, CRTAP, CRTC3, CRYAB, CSDC2, CSDE1, CSPG4, CSRNP1, CSRP1, CSRP2, CSRP3, CST7, CTBP2, CTNNA1, CTSB, CTSD, CTSS, CTSW, CTSZ, CUEDC2, CWF19L2, CX3CL1, CXCL17, CXCL8, CXCR4, CYB5R3, CYC1, CYCS, CYFIP2, CYP4X1, CYSTM1, CYTH2, CYTIP, CYYR1, DAAM2, DACT3, DAG1, DAPK3, DAZAP2, DBI, DBNL, DCAF8, DCXR, DDRGK1, DDT, DEDD2, DEFB1, DENND3, DEPP1, DES, DGCR6L, DGKG, DGKH, DHRS2, DHRS4L2, DHRS7, DIPK2B, DIXDC1, DKK3, DMD, DMPK, DMTN, DNAJB1, DNAJB4, DNAJB5, DNAJC19, DNAJC27, DOCK10, DOCK8, DOK2, DRC12, DSTN, DTNA, DTX3, DUOX1, DUOXA1, DUSP1, DUSP2, DUSP22, DUSP26, DUSP3, DYNC1I2, DYNC1LI2, DYNLL2, DYNLRB1, DYNLT1, DYNLT3, DYSF, ECE1, ECH1, ECRG4, ECSCR, EDIL3, EDNRA, EDNRB, EFCAB14, EFHD1, EFNA1, EFR3A, EGFL7, EGFLAM, EGR1, EHBP1L1, EHD2, EHD3, EHD4, EIF2B2, EIF2S3, EIF3K, EIF4E3, ELF3, ELOB, ELOVL1, EMCN, EMD, EML2, EMP2, ENAH, ENDOD1, ENG, ENO2, ENPEP, ENPP4, ENSA, ENTPD1, ENTPD3, EOGT, EPAS1, EPCAM, EPDR1, EPHA2, EPN2, EPS8, EPS8L1, ERG, ERP27, ESAM, ESM1, ESYT2, ETS1, ETS2, ETV1, ETV6, EVI2A, EWSR1, F11R, F2R, F8, FABP3, FABP4, FADS3, FAM107A, FAM120AOS, FAM162A, FAM162B, FAM167B, FAM177A1, FAM199X, FAM219A, FAM219B, FAM228B, FAM241A, FARP1, FBLIM1, FBP1, FBXL13, FBXL15, FBXL3, FBXL5, FBXO3, FBXO32, FBXO8, FBXW4, FBXW5, FCER1G, FCGR2A, FCGR3A, FCHSD2, FCN1, FCN3, FDFT1, FGD4, FGF1, FGF13, FHL1, FHL5, FILIP1, FILIP1L, FIS1, FKBP4, FKBP5, FLII, FLNA, FLT1, FLT4, FMC1, FOLR1, FOS, FOSL2, FOXC1, FOXC2, FOXN2, FOXP1, FOXP4, FOXQ1, FOXS1, FRK, FRMD3, FRMD4A, FRY, FRYL, FRZB, FXYD1, FXYD2, FXYD3, FYTTD1, FZD3, FZD6, GABRD, GADD45B, GADD45G, GADD45GIP1, GALNT18, GAMT, GAPDH, GAS6, GATA2, GATM, GBP1, GBP2, GBP4, GDF15, GFM1, GFOD1, GGTA1, GHITM, GIMAP1, GIMAP2, GIMAP4, GIMAP6, GIMAP7, GIMAP8, GJA4, GJA5, GJC1, GLCCI1, GLDN, GLYR1, GMDS, GMFG, GNAI2, GNAS, GNB5, GNLY, GOT1, GOT2, GPBAR1, GPBP1L1, GPD1L, GPER1, GPI, GPR176, GPR183, GPR20, GPR4, GPRC5C, GPRIN3, GPX3, GRAMD2B, GRIN2A, GRIP2, GRK5, GSDMD, GSTK1, GSTM4, GTF3A, GUCY1A1, GUCY1B1, GUK1, GZMA, GZMB, GZMH, H1-0, H1-2, H2AJ, H2BC21, H3-3B, HABP4, HACD1, HADH, HAGH, HAPLN3, HAX1, HCFC1R1, HCST, HDAC1, HDAC5, HDAC9, HECW2, HES1, HES4, HEY1, HEY2, HEYL, HHEX, HIF1A, HIGD1A, HIGD1B, HINT1, HINT2, HIP1, HIPK2, HIRIP3, HK1, HLA-A, HLA-B, HLA-C, HLA-DMA, HLA-DMB, HLA-DOA, HLA-DPA1, HLA-DPB1, HLA-DQA1, HLA-DQB1, HLA-DRA, HLA-DRB1, HLA-DRB5, HLA-E, HLA-F, HMCES, HMG20B, HMGN5, HOPX, HOXB2, HRC, HRCT1, HRH2, HS1BP3, HSD11B2, HSD17B12, HSDL2, HSF1, HSP90AA1, HSPA1A, HSPA1B, HSPA1L, HSPA6, HSPB1, HSPB2, HSPB6, HSPB7, HSPB8, HTATIP2, HVCN1, HYAL2, HYI, ICAM2, ICMT, ID1, ID3, ID4, IDH3A, IDH3G, IDS, IER2, IER5, IER5L, IFITM2, IFITM3, IFNG, IFRD1, IGFBP2, IGFBP7, IGLL5, IK, IL17B, IL18BP, IL1B, IL2RG, IL6R, IL7R, ILK, ILRUN, IMMP2L, INAFM2, INF2, INPP4B, INPP5A, INPP5K, IQGAP1, IQSEC2, IRAG1, IRF2BP2, ISCU, ISG15, ISYNA1, ITGA1, ITGA2, ITGA3, ITGA6, ITGA7, ITGA8, ITGB1, ITGB1BP1, ITGB2, ITGB6, ITIH3, ITIH5, ITM2B, ITPK1, ITPR1, ITSN2, IYD, JADE1, JAG1, JCHAIN, JPH2, JUN, JUNB, JUND, JUP, KALRN, KANK1, KANK2, KANK3, KAT5, KAT7, KCNA5, KCNAB1, KCNJ1, KCNJ15, KCNJ16, KCNMA1, KCNMB1, KCNS3, KCTD10, KIAA0040, KIAA1671, KIF13A, KIF1C, KIF5B, KIFBP, KLC1, KLC2, KLF10, KLF11, KLF2, KLF6, KLF7, KLF9, KLHDC2, KLHDC8B, KLHL23, KLRB1, KMT2E, KNG1, KRT17, KTN1, L3MBTL4, LAMA5, LAMP3, LAMTOR4, LANCL1, LAP3, LAPTM5, LBH, LCK, LCLAT1, LCN6, LDB3, LDOC1, LENG1, LGALS9, LGALSL, LGI2, LGI4, LGR6, LHFPL6, LIMCH1, LIMS2, LIN7B, LIN7C, LIPF, LITAF, LMNA, LMO2, LMO7, LMOD1, LNP1, LPCAT1, LPL, LPP, LRATD1, LRCH1, LRP10, LRRC10B, LRRC32, LRRCC1, LRRFIP1, LRRK2, LSMEM2, LTB, LTBP1, LYNX1, LYSMD2, MACF1, MAF1, MAFK, MAGI1, MAGI2, MAL, MAOA, MAOB, MAP1B, MAP1LC3A, MAP2, MAP3K5, MAP3K7CL, MAP7D3, MAP9, MAPKAPK3, MAPRE2, MARCHF2, MARK1, MAT2B, MB, MBNL1, MCAM, MCF2L, MCRS1, MDH1, MEA1, MECOM, MED11, MED21, MEF2A, MEF2C, MEF2D, MERTK, METTL5, MFAP3L, MFGE8, MFN2, MFSD6, MGAT4A, MGLL, MGST2, MGST3, MICAL1, MICAL2, MICOS10, MICOS13, MICU3, MID1IP1, MIDN, MIEN1, MIF4GD, MINDY2, MLPH, MMGT1, MMP24OS, MMP7, MMRN2, MOAP1, MOB2, MOB3B, MOB4, MOCS1, MPC1, MPG, MPHOSPH8, MPP7, MPPED2, MPRIP, MPZL2, MR1, MRAP2, MRAS, MRC1, MRGPRF, MRPL2, MRPL23, MRPL24, MRPL32, MRPL33, MRPL34, MRPL41, MRPL49, MRPL52, MRPL54, MRPL55, MRPS18A, MRTFB, MS4A1, MS4A4A, MS4A6A, MSN, MSRA, MSRB1, MSRB3, MT-ATP6, MT-ATP8, MT-CO1, MT-CO2, MT-CO3, MT-CYB, MT-ND1, MT-ND2, MT-ND3, MT-ND4, MT-ND4L, MT-ND5, MT1A, MT1E, MT1F, MT1M, MT1X, MT2A, MTFR1L, MTHFD2, MTM1, MTRF1L, MUC1, MUS81, MUSTN1, MXI1, MYCT1, MYH11, MYH7, MYH9, MYL12A, MYL2, MYL3, MYL6, MYL9, MYLIP, MYLK, MYO1B, MYO1C, MYO1D, MYO1E, MYO5C, MYOCD, MYOM1, MYOM2, MYOZ1, MYOZ2, MYRFL, N4BP2L1, NAA10, NAA38, NAA60, NAB1, NAP1L4, NAPRT, NAPSA, NARS1, NAT8, NAXE, NBEAL1, NCBP2AS2, NCEH1, NCF2, NCK2, NCKAP1, NCOA4, NCOR1, NDRG2, NDRG3, NDUFA1, NDUFA12, NDUFA13, NDUFA2, NDUFA3, NDUFA5, NDUFA6, NDUFA9, NDUFAB1, NDUFAF1, NDUFB1, NDUFB10, NDUFB2, NDUFB4, NDUFB6, NDUFB7, NDUFB8, NDUFB9, NDUFC1, NDUFS1, NDUFS2, NDUFS6, NDUFS7, NDUFS8, NDUFV1, NDUFV2, NEDD9, NEK7, NEMF, NES, NET1, NEURL1B, NEXN, NFASC, NFE2L1, NFIL3, NFU1, NHERF2, NIBAN1, NIPSNAP2, NIPSNAP3A, NKD1, NKG7, NKX2-1, NLRC5, NMD3, NME3, NMNAT2, NMRK1, NMRK2, NOL3, NOL7, NOSTRIN, NOTCH3, NOTCH4, NPNT, NPTN, NPY1R, NQO2, NR1H2, NR2F2, NR4A1, NR4A2, NR4A3, NRARP, NRBP2, NRGN, NRIP2, NSMCE1, NSMCE4A, NSRP1, NT5C3B, NT5DC1, NT5DC2, NTF3, NTN4, NTRK2, NTRK3, NUDC, NUDT22, NUDT4, NUDT7, NUPR1, NUPR2, NXPH3, OAZ2, ODAD3, OGDH, OLR1, OPA3, OPTN, OR51E1, OSBPL1A, OSBPL9, OST4, OSTF1, OSTM1, OTOS, OTUB1, OXCT1, P2RX1, P2RY14, PABIR1, PACSIN2, PAG1, PALLD, PANK4, PARD6B, PARM1, PAWR, PAX8, PAXX, PBXIP1, PCBD1, PCCA, PCDH1, PCDH10, PCDH17, PCGF5, PCK1, PCMT1, PCNP, PCP4L1, PCSK2, PCSK7, PDCL3, PDE1A, PDE1B, PDE2A, PDE3A, PDE4C, PDE5A, PDGFA, PDGFB, PDGFRB, PDHA1, PDHB, PDK3, PDK4, PDLIM1, PDLIM3, PDLIM5, PDLIM7, PEAR1, PEBP1, PEBP4, PECAM1, PELI1, PELO, PERP, PET100, PFN1, PGA5, PGAM2, PGC, PGF, PGM2, PGM5, PHLDA2, PHLDA3, PHPT1, PI15, PICALM, PIGR, PIK3C2A, PIK3R3, PIM2, PIN1, PIP4K2C, PIP4P2, PIP5K1B, PITPNB, PJA2, PKIG, PKM, PKN1, PKP4, PLA1A, PLA2G4C, PLA2G5, PLAAT3, PLCB4, PLCE1, PLCG2, PLCL1, PLEC, PLEK, PLEKHA4, PLEKHF2, PLEKHG3, PLEKHO1, PLN, PLP2, PLPBP, PLS3, PLVAP, PLXNB1, PLXND1, PM20D2, PMVK, PNKD, PNPLA2, PODXL, POLE4, POLG, POLR2E, POLR2I, POLR2K, POLR3GL, POMP, PON2, POPDC1, POPDC2, PPA2, PPARA, PPDPF, PPFIBP1, PPM1L, PPP1CA, PPP1CB, PPP1R11, PPP1R12A, PPP1R12B, PPP1R12C, PPP1R14A, PPP1R15A, PPP1R18, PPP1R1A, PPP1R2, PPP1R7, PPP2R2B, PPP2R5A, PPP2R5E, PPP5C, PPP6C, PRDM16, PRELID3B, PREX1, PRKAA1, PRKAA2, PRKAG2, PRKAR1A, PRKAR2B, PRKCD, PRKCH, PRKG1, PRKRA, PRMT2, PRMT2IP, PRMT9, PRPF6, PRPH, PRPSAP1, PRUNE2, PSCA, PSMB6, PSMB9, PSMC3, PSMC5, PSMD1, PSMD4, PSMD6, PSME1, PSMF1, PTGES3L, PTGIR, PTK2, PTMA, PTMS, PTP4A3, PTPN11, PTPN6, PTPRB, PTPRC, PTPRG, PTPRK, PTPRM, PUF60, PURA, PYCR2, PYGB, PYGM, PYURF, RAB1B, RAB20, RAB21, RAB27A, RAB31, RAB3IP, RAB5B, RAB5C, RAB6A, RAB6B, RABAC1, RABGAP1, RAC1, RAD23A, RALBP1, RALY, RAMP1, RAMP3, RANBP3L, RAP1A, RAP2A, RAPGEF2, RAPGEF3, RAPGEF4, RAPGEF5, RASAL2, RASD1, RASGEF1B, RASGRP2, RASIP1, RASL11A, RASL12, RASSF1, RASSF3, RASSF4, RB1, RBL2, RBM24, RBM42, RBP5, RBP7, RBPMS, RBPMS2, RCAN2, RCAN3, RCBTB1, RCSD1, REEP1, REEP3, REM1, RENBP, RERG, RERGL, REX1BD, RGCC, RGL2, RGL3, RGS1, RGS16, RGS3, RGS5, RGS6, RHOA, RHOB, RHOC, RHOH, RHOQ, RILPL2, RIMS3, RIPOR1, RNASE1, RNASE6, RNASEH2C, RND1, RNF11, RNF113A, RNF115, RNF14, RNF141, RNF144B, RNF152, RNF180, RNF216, RNF38, RNF41, RNF5, ROBO4, ROCK1, ROCK2, ROGDI, RPL36AL, RPL39L, RPP21, RPS19BP1, RPS27L, RRAD, RRAGD, RRAS, RRM2B, RSU1, RTF2, RTL8A, RTN2, RUNDC1, RUNX3, RWDD1, RYR2, S100A2, S100A4, S100A6, S100P, S1PR1, S1PR3, SAMSN1, SARAF, SATB1, SBDS, SBSPON, SCAND1, SCARF1, SCD, SCGB1A1, SCGB1D4, SCGB2A1, SCHIP1, SCN3A, SCN4B, SCOC, SDHA, SDHB, SDHC, SDHD, SEC11C, SECISBP2L, SELE, SELENOK, SELENOM, SELENOT, SELENOW, SEPHS2, SEPTIN4, SEPTIN7, SEPTIN8, SERGEF, SERINC3, SERPINA1, SERPINB6, SERPINI1, SERTAD3, SETD3, SFTA2, SFTPA1, SFTPA2, SFTPB, SFTPC, SFTPD, SFXN3, SGCA, SGCB, SH2B3, SH2D3C, SH3BGR, SH3BGRL, SH3BGRL3, SHARPIN, SHISA4, SHROOM4, SIPA1, SIPA1L2, SIVA1, SKP1, SLAIN2, SLC12A1, SLC12A4, SLC14A1, SLC20A2, SLC22A3, SLC25A25, SLC25A4, SLC25A5, SLC26A4, SLC26A7, SLC27A5, SLC2A3, SLC2A4, SLC34A2, SLC38A1, SLC38A11, SLC3A1, SLC43A2, SLC44A2, SLC6A4, SLC6A9, SLC7A2, SLC8A1, SLCO2A1, SLCO3A1, SLFN11, SLIRP, SLIT3, SLMAP, SLX9, SMAD6, SMAD9, SMARCD3, SMC1A, SMDT1, SMIM10, SMIM12, SMIM29, SMIM3, SMIM30, SMTN, SNAPC2, SNAPC5, SNAPIN, SNCG, SNRK, SNRNP35, SNRPN, SNTA1, SNTB1, SNURF, SNX10, SNX17, SNX18, SNX3, SOCS3, SOD1, SOD3, SORBS1, SORBS2, SORBS3, SORL1, SORT1, SOX13, SOX15, SOX17, SOX18, SOX7, SP100, SPARCL1, SPECC1, SPEG, SPINT1, SPINT2, SPMIP6, SPOCK2, SPOPL, SPP1, SPRYD7, SPSB3, SPX, SRA1, SRGN, SRL, SRP14, SSNA1, SSTR2, ST6GAL1, ST6GALNAC6, STAB1, STARD4, STARD7, STAT6, STC1, STEAP4, STEEP1, STING1, STK38L, STOM, SUCLA2, SUCLG2, SUGCT, SUGP1, SUN1, SUN2, SURF1, SURF2, SUSD2, SUSD5, SVIP, SWAP70, SYF2, SYNE1, SYNE2, SYNGR2, SYNJ2BP, SYNM, SYNPO, SYNPO2, SYPL1, SYT11, SYTL2, TACC1, TACC2, TACSTD2, TAF8, TAF9B, TAGLN, TAOK3, TAP1, TAP2, TAX1BP1, TBC1D1, TBCB, TBL1X, TBX2, TCEAL1, TCEAL2, TCEAL3, TCF15, TCF7, TCIM, TCTA, TECR, TEK, TENT4B, TENT5B, TES, TESC, TESK2, TFCP2L1, TFF3, TG, TGFB1I1, TGM2, THAP4, THBD, TIE1, TIMMDC1, TIMP3, TIMP4, TINAGL1, TINF2, TIPARP, TIPE3, TLCD5, TLE1, TLN1, TM4SF1, TM4SF18, TM7SF3, TMC6, TMEM109, TMEM120A, TMEM140, TMEM147, TMEM181, TMEM204, TMEM213, TMEM245, TMEM273, TMEM38B, TMEM47, TMEM51, TMEM53, TMEM88, TMPRSS2, TMTC1, TNC, TNF, TNFAIP1, TNFRSF11B, TNFRSF1B, TNFSF12, TNIP1, TNIP2, TNNC1, TNNI3, TNNT2, TNS1, TNS2, TOB1, TOB2, TOM1L1, TOM1L2, TOMM7, TP53I11, TP53INP2, TPD52, TPD52L2, TPM1, TPM2, TPMT, TPO, TPPP3, TPSAB1, TPSB2, TPST2, TRADD, TRAK1, TRAK2, TRAPPC1, TRAPPC2B, TRAPPC3, TRDMT1, TREX1, TRIM3, TRIM36, TRIM38, TRIM47, TRPC6, TRPV2, TSC22D1, TSC22D3, TSHR, TSLIG1, TSPAN1, TSPAN12, TSPAN13, TSPAN14, TSPAN2, TSPAN7, TSPO, TSR2, TSSC4, TTC1, TTC7B, TTLL7, TTN, TUBA4A, TUBG1, TUSC2, TYROBP, UACA, UBA2, UBC, UBE2D2, UBE2G1, UBL5, UBL7, UCP2, UGT2B7, UMAD1, UMOD, UNC13B, UNC45B, UPP1, UQCC5, UQCR11, UQCRB, UQCRC1, UQCRC2, UQCRFS1, UQCRQ, USP2, UTRN, VAMP2, VAMP3, VAMP5, VAMP8, VAPB, VASP, VCL, VDAC2, VIPR1, VPS13A, VPS13D, VPS29, VPS4A, VSIG4, VTI1B, VWF, WARS1, WBP2, WDR1, WFDC1, WFDC2, WFS1, WTIP, WWOX, WWP2, XPA, XPC, YAP1, YBX1, YBX3, YPEL5, YWHAB, YWHAH, YWHAQ, ZBTB10, ZBTB16, ZBTB38, ZBTB4, ZBTB7C, ZDHHC21, ZFAND1, ZFAND2B, ZFAND5, ZFHX3, ZFP36, ZFYVE21, ZMAT3, ZMAT5, ZMYND11, ZNF10, ZNF143, ZNF25, ZNF331, ZNF460, ZNF703, ZNG1A, ZNRF2, ZRSR2, ZSCAN18, ZYX

Column: lnac037_suppl_Supplementary_Table_S3.xlsx-scMarker-Fibroblast_PEBP1_high
Genes (1907): AAAS, AADAC, AAK1, AAMDC, AAMP, ABCB1, ABCC3, ABCF3, ABHD14A, ABHD14B, ABTB1, ACAA1, ACAA2, ACADM, ACADS, ACADVL, ACAT1, ACAT2, ACBD4, ACO2, ACOT13, ACOT2, ACOT8, ACP1, ACP5, ACSF2, ACTN4, ACTR10, ACTR1A, ACTR1B, ACTR3, ACYP1, ACYP2, ADA, ADGRV1, ADI1, ADIPOR2, ADPRS, ADRM1, AGRP, AHSA1, AIF1, AIFM1, AIG1, AIMP1, AIMP2, AK2, AK3, AKAP7, AKIP1, AKR1A1, AKR1B1, AKR1C3, AKR7A2, AKT1S1, ALAD, ALAS1, ALDH1A1, ALDH1L1, ALDH2, ALDH3A2, ALDH7A1, ALDH9A1, ALDOA, ALG14, ALG3, ALG5, ALKAL2, ALKBH7, AMHR2, AMZ2, ANAPC11, ANAPC13, ANAPC15, ANAPC16, ANKRD39, ANKRD54, ANO4, ANXA7, AOX1, AP1B1, AP1S1, AP2A1, AP2M1, AP2S1, APEH, APEX1, APH1A, APIP, APOBEC3C, APOBEC3G, APOC1, APOE, APOO, APRT, AQP11, ARF1, ARF3, ARFGAP3, ARFIP2, ARHGDIA, ARHGDIB, ARL1, ARL2, ARL3, ARL5B, ARL6IP1, ARL6IP5, ARPC1B, ARPC2, ARPC3, ARPC4, ARPC5L, ARRDC1, ARV1, ASAH1, ASB4, ASCC1, ASPH, ASS1, ATF5, ATF7IP2, ATG3, ATG5, ATOX1, ATP1B3, ATP5F1A, ATP5F1B, ATP5F1C, ATP5F1D, ATP5F1E, ATP5IF1, ATP5MC1, ATP5MC2, ATP5MC3, ATP5ME, ATP5MF, ATP5MG, ATP5MJ, ATP5MK, ATP5PB, ATP5PD, ATP5PF, ATP5PO, ATP6AP1, ATP6V0B, ATP6V0D1, ATP6V0E1, ATP6V1D, ATP6V1E1, ATP6V1F, ATP6V1G1, ATP6V1H, ATRAID, AUH, AUP1, AURKAIP1, AVPI1, B2M, B4GALT7, B9D1, BABAM1, BABAM2, BAD, BBIP1, BBLN, BBS2, BBX, BCAP31, BCAT2, BCKDK, BCL2L1, BCL2L13, BDH1, BEX2, BEX3, BEX4, BHLHE40, BIN3, BLVRB, BNIP3, BOLA1, BORCS7, BORCS8, BSG, BST2, BTD, BTF3L4, BTG1, BTG2, BUD23, BUD31, C11orf71, C12orf75, C15orf61, C19orf25, C19orf53, C1QA, C1QB, C1QBP, C1QC, C1orf122, C1orf21, C1orf35, C1orf53, C1orf56, C22orf39, C2CD2, C5AR1, C8orf33, C9orf78, CA11, CAAP1, CAB39L, CALM1, CALM2, CALM3, CALN1, CAMK1, CAMTA1, CAPN2, CAPZB, CARD19, CARHSP1, CAT, CBR1, CBX3, CBY1, CCDC106, CCDC107, CCDC12, CCDC124, CCDC159, CCDC170, CCDC25, CCDC28A, CCDC28B, CCDC47, CCDC69, CCDC74A, CCDC85B, CCDC88B, CCDC90B, CCDC91, CCL20, CCL3, CCL3L3, CCL4, CCL4L2, CCL5, CCNC, CCND3, CCNDBP1, CCRL2, CCS, CCT3, CCT7, CCT8, CD14, CD151, CD163, CD2BP2, CD320, CD46, CD47, CD52, CD53, CD55, CD63, CD74, CD82, CD83, CD9, CDC37, CDC42EP4, CDH12, CDH2, CDK10, CDK20, CDK2AP2, CDK5, CDK5RAP3, CDKN1A, CDKN1C, CDKN2C, CEBPZOS, CERS2, CFAP298, CFAP68, CFL1, CFL2, CHCHD1, CHCHD10, CHCHD2, CHCHD5, CHGB, CHID1, CHMP2A, CHRNB1, CIAO1, CIAO2A, CIAO2B, CIART, CIB1, CIMIP2B, CIRBP, CISD1, CISD2, CISD3, CKB, CKLF, CKMT2, CLNS1A, CLPP, CLPTM1, CLTA, CLTB, CLU, CLYBL, CMAS, CMBL, CMC1, CMC2, CMSS1, CNBP, CNFN, CNIH4, CNN3, CNOT7, CNPPD1, CNPY2, COA3, COA4, COA5, COA6, COASY, COMMD1, COMMD10, COMMD4, COMMD5, COMMD6, COMMD7, COMMD9, COMT, COMTD1, COPE, COPS6, COPS9, COPZ1, COQ10A, COQ2, COQ4, COQ5, COQ6, COQ8A, COQ9, CORO1B, COX14, COX17, COX19, COX20, COX4I1, COX5A, COX5B, COX6A1, COX6B1, COX6C, COX7A1, COX7A2, COX7A2L, COX7B, COX7C, COX8A, COXFA4, CPB1, CPEB4, CPM, CRAT, CREB3, CREBL2, CREG1, CREM, CRYL1, CRYZ, CSDC2, CSNK1D, CSNK2B, CST3, CST7, CSTB, CTNNAL1, CTSA, CTSB, CTSD, CTSF, CTSS, CTTN, CUEDC2, CUTA, CXCL2, CXCL3, CXCL8, CXCR4, CYB561A3, CYB561D2, CYB5B, CYB5R1, CYB5R3, CYBB, CYC1, CYCS, CYP11A1, CYP11B1, CYP17A1, CYP21A2, CYP27A1, CYP3A4, CYP3A5, CYREN, CYSTM1, CYYR1, DAB2, DALRD3, DAP, DAPL1, DAZAP2, DBI, DBP, DCAF11, DCPH1, DCTD, DCTN2, DCTN3, DCTN6, DCXR, DDA1, DDB1, DDB2, DDIT3, DDIT4, DDRGK1, DDT, DDX1, DDX24, DDX5, DECR1, DECR2, DEDD2, DEPTOR, DERL1, DERL2, DEXI, DGUOK, DHCR24, DHCR7, DHPS, DHRS4, DHRS4L2, DHRS7, DHX30, DIRAS3, DLD, DLK1, DMAP1, DMKN, DNAJA3, DNAJB1, DNAJB4, DNAJC12, DNAJC15, DNAJC19, DNAJC30, DNAJC4, DNAJC8, DNASE1L3, DNASE2, DNPH1, DPM3, DPP7, DPY30, DPYS, DRAP1, DRG1, DSTN, DTD1, DTYMK, DUSP1, DUSP23, DUSP26, DUSP4, DUT, DXO, DYNC1I2, DYNC2I2, DYNLRB1, DYNLT1, DYNLT2B, DYNLT3, EBAG9, EBP, ECE1, ECH1, ECHDC2, ECHS1, ECI2, ECSIT, EDF1, EEF1D, EEF1E1, EFNA1, EID1, EIF2B2, EIF2B3, EIF2S2, EIF3G, EIF3I, EIF4A1, EIF4A3, EIF5A, EIF6, ELAC2, ELOB, ELOF1, ELOVL1, ELOVL5, ELP1, ELP5, ELP6, EMC10, EMC3, EMC4, EMC6, EMC7, EMC9, EML2, ENO1, ENOSF1, ENSA, EPHX1, EPHX2, EPN1, ERG28, ERGIC1, ERGIC3, ERP29, ETFA, ETFB, ETFDH, ETFRF1, ETV1, EWSR1, EXOSC3, EXOSC4, EXOSC5, EXOSC7, EZR, FAAH, FAAP20, FADS1, FADS2, FAH, FAHD1, FAM114A1, FAM13C, FAM162A, FAM174A, FAM174C, FAM177A1, FAM32A, FAM43B, FASTKD3, FBP1, FBXL15, FBXO2, FBXO21, FBXO44, FBXO7, FBXO9, FCER1G, FCGR3A, FCN2, FDFT1, FDPS, FDX1, FDXR, FERMT1, FGF12, FH, FIBP, FIS1, FKBP1A, FKBP2, FKBP3, FLII, FLOT1, FLYWCH2, FMC1, FNDC4, FOS, FPGS, FTCDNL1, FTH1, FTL, FUCA1, FUCA2, FUZ, FXN, FXYD5, G0S2, G6PC3, G6PD, GABARAPL2, GADD45B, GADD45G, GADD45GIP1, GALM, GALT, GAMT, GAPDH, GASK1B, GBE1, GCAT, GCHFR, GET1, GET3, GFUS, GGA1, GGPS1, GHITM, GINM1, GIPC2, GLA, GLB1, GLMP, GLRX, GLRX2, GLRX3, GMPR, GMPR2, GNB2, GNPTG, GNS, GORASP2, GOT1, GOT2, GPAA1, GPD1L, GPI, GPR108, GPR183, GPS1, GPX1, GPX4, GRAMD1B, GRAMD2B, GRB14, GRB2, GRHPR, GRINA, GRN, GRPEL1, GRSF1, GRTP1, GSDMD, GSS, GSTA1, GSTA3, GSTA4, GSTK1, GSTM4, GSTO1, GSTO2, GSTP1, GSTZ1, GTF2F2, GTF2H5, GTF3A, GTF3C6, GUK1, GZMB, H1-2, H2AJ, H3-3B, HACD3, HACL2, HADH, HADHA, HADHB, HAGH, HAX1, HCST, HDAC1, HDAC3, HDDC2, HDDC3, HDHD2, HDHD3, HEBP1, HERPUD1, HES1, HHEX, HIBADH, HIBCH, HIGD1A, HIGD2A, HINT1, HINT2, HLA-A, HLA-B, HLA-C, HLA-DMA, HLA-DMB, HLA-DPA1, HLA-DPB1, HLA-DQB1, HLA-DRA, HLA-DRB1, HLA-DRB5, HLA-E, HLA-F, HM13, HMG20B, HMGCL, HMGN3, HMGN5, HMOX2, HNRNPA0, HOPX, HOXA5, HOXA7, HOXB2, HOXB7, HOXD8, HPCA, HPCAL1, HPRT1, HPS1, HSBP1, HSBP1L1, HSD17B10, HSD17B11, HSD17B12, HSD17B14, HSD17B4, HSD17B8, HSD3B2, HSDL2, HSF1, HSPA1A, HSPA1B, HSPA6, HSPA9, HSPB1, HSPB6, HSPB7, HSPD1, HSPE1, HTATIP2, HYI, IAH1, ID2, IDH1, IDH3A, IDH3B, IDH3G, IDI1, IDNK, IER2, IER3, IFI27, IFI27L1, IFI27L2, IFI35, IFRD2, IFT22, IGLL5, IK, IL17RC, IL1B, IL1RN, IL20RA, ILK, IMMT, IMP3, IMP4, INAFM1, ING2, INHA, INPP1, INSIG1, IP6K2, IQGAP2, IQSEC2, ISCA2, ISCU, ISOC1, ISOC2, ISYNA1, ITGA1, ITGAE, ITGB2, ITM2B, ITPA, IVD, JAGN1, JAZF1, JMJD6, JTB, JUN, JUNB, KCNJ5, KCNK2, KCNK3, KCNQ1, KCTD14, KEAP1, KGD4, KIAA0319L, KIAA1191, KIF22, KIF5B, KLF6, KLHDC2, KLHDC8A, KLHDC8B, KLHDC9, KLHL4, KLK1, KLK4, KTN1, KXD1, KYAT3, KYNU, LACTB2, LAGE3, LAMTOR1, LAMTOR2, LAMTOR4, LAMTOR5, LAPTM5, LARP7, LCP1, LDHA, LDHB, LDLR, LEF1, LEPROTL1, LGALS3BP, LHPP, LIMS1, LLPH, LMAN2, LMBR1, LMBRD1, LMNA, LMOD1, LONP1, LRMDA, LRPAP1, LRRC59, LRRN3, LSM10, LSM4, LSP1, LST1, LTA4H, LTAP1, LUZP2, LY6D, LY6E, LYPLA1, LYPLA2, LYPLAL1, LYRM2, LYRM9, LYSET, LYVE1, MAF1, MALSU1, MANBAL, MAOB, MAP1LC3A, MAP1LC3B, MAP2K3, MAP3K13, MAP3K5, MAPK13, MAPRE2, MAT2B, MBOAT7, MC2R, MCCC1, MCCC2, MCEE, MCF2, MCFD2, MCOLN1, MCOLN3, MCRIP1, MCRIP2, MDH1, MDH2, ME1, MEA1, MED11, MED19, MED21, MED25, MED29, MED31, MED4, MEF2C, MERTK, METAP2, METTL17, METTL23, METTL26, METTL5, METTL9, MFAP1, MFF, MGARP, MGST1, MGST2, MGST3, MICA, MICALL2, MICOS13, MICU2, MID1IP1, MIEN1, MIF, MIF4GD, MINPP1, MKKS, MLEC, MLF2, MLX, MMAB, MMADHC, MNDA, MOAP1, MOB4, MOCS2, MORN2, MOSPD1, MOSPD3, MOXD1, MPC2, MPDU1, MPG, MPHOSPH8, MPI, MPLKIP, MPP1, MPST, MPV17, MPV17L2, MRAP, MRFAP1, MRPL1, MRPL12, MRPL13, MRPL14, MRPL16, MRPL17, MRPL19, MRPL2, MRPL20, MRPL22, MRPL23, MRPL24, MRPL27, MRPL28, MRPL32, MRPL33, MRPL34, MRPL36, MRPL37, MRPL39, MRPL4, MRPL40, MRPL41, MRPL42, MRPL43, MRPL46, MRPL48, MRPL49, MRPL51, MRPL52, MRPL54, MRPL55, MRPL57, MRPL58, MRPS11, MRPS12, MRPS14, MRPS15, MRPS16, MRPS18A, MRPS18B, MRPS18C, MRPS2, MRPS21, MRPS22, MRPS23, MRPS25, MRPS26, MRPS28, MRPS33, MRPS34, MRPS35, MRPS5, MRPS6, MRPS7, MRPS9, MS4A4A, MS4A7, MSI2, MSMO1, MSRA, MT-ATP6, MT-ATP8, MT-CO1, MT-CO2, MT-CO3, MT-CYB, MT-ND1, MT-ND2, MT-ND3, MT-ND4, MT-ND4L, MT-ND5, MT-ND6, MT1E, MT1F, MT2A, MT3, MTA3, MTCH1, MTCH2, MTERF2, MTFR1L, MTHFD2L, MTIF3, MTLN, MTMR14, MTRES1, MTX2, MVB12A, MVP, MYC, MYDGF, MYG1, MYL12B, MYL5, MYL6, MYL9, MYZAP, MZT2A, MZT2B, NAA10, NAA20, NAA38, NAA60, NABP2, NAE1, NAPRT, NAT9, NAXD, NAXE, NBDY, NCAM1, NCBP2AS2, NDFIP1, NDRG2, NDRG3, NDRG4, NDUFA1, NDUFA10, NDUFA11, NDUFA12, NDUFA13, NDUFA2, NDUFA3, NDUFA5, NDUFA6, NDUFA8, NDUFA9, NDUFAB1, NDUFAF1, NDUFAF3, NDUFAF4, NDUFAF8, NDUFB1, NDUFB10, NDUFB11, NDUFB2, NDUFB3, NDUFB4, NDUFB5, NDUFB6, NDUFB7, NDUFB8, NDUFB9, NDUFC1, NDUFC2, NDUFS1, NDUFS2, NDUFS3, NDUFS5, NDUFS6, NDUFS7, NDUFS8, NDUFV1, NDUFV2, NDUFV3, NECAB3, NECAP2, NEDD8, NEFH, NEFM, NEIL1, NELFE, NEU1, NFKBIA, NFS1, NFU1, NGEF, NHERF1, NHP2, NICOL1, NINJ1, NIPSNAP1, NIPSNAP2, NIPSNAP3A, NIPSNAP3B, NIT1, NKAP, NMB, NME3, NME4, NMI, NMRAL1, NMT1, NOB1, NOL3, NOL7, NOP10, NOSIP, NOSTRIN, NPC2, NQO1, NQO2, NR0B1, NR0B2, NR1D1, NR1H2, NR1H4, NR4A1, NR4A2, NR5A1, NRCAM, NSDHL, NSFL1C, NSMCE1, NSMCE4A, NT5C, NT5C3B, NT5DC1, NTMT1, NTPCR, NUBP1, NUBP2, NUDC, NUDCD2, NUDT14, NUDT16L1, NUDT22, NUDT7, NUDT9, NUPR1, NXPH1, NXT1, OARD1, OAZ1, OAZ2, OCIAD2, OLR1, OPTN, ORMDL1, ORMDL2, OST4, OTUB1, OXA1L, OXLD1, P4HTM, PAAF1, PACSIN2, PACSIN3, PAIP2, PALMD, PAQR5, PARK7, PARL, PARP3, PARP4, PARVB, PAXX, PBDC1, PBX3, PBXIP1, PCBD1, PCBP2, PCCA, PCCB, PCID2, PCMT1, PCP4, PDAP1, PDCD6, PDCL3, PDE2A, PDE6D, PDGFD, PDHA1, PDHB, PDIA5, PDK2, PEBP1, PEF1, PEG10, PELO, PEMT, PEPD, PET100, PEX11G, PEX16, PEX3, PEX39, PEX7, PFDN1, PFDN2, PFDN5, PFDN6, PFKM, PFN1, PGK1, PGLS, PGM1, PGM5, PHACTR2, PHB1, PHB2, PHF11, PHYH, PHYHIPL, PIERCE1, PIGF, PIGH, PIGP, PIH1D1, PIM3, PIN1, PINK1, PKIG, PKM, PLA2G4C, PLD3, PLEK2, PLEKHB2, PLEKHJ1, PLIN2, PLIN3, PLK3, PLN, PLP2, PLPBP, PMF1, PMM1, PMPCA, PMPCB, PMVK, PNKD, PNKP, PNPLA2, PNPLA4, POLD2, POLDIP2, POLE4, POLR1D, POLR2C, POLR2E, POLR2H, POLR2I, POLR2J, POLR2K, POLR2L, POLR3GL, POLR3H, POLR3K, PON2, POP4, POP5, POP7, POR, PORCN, PPA1, PPA2, PPCS, PPIF, PPIL1, PPM1G, PPP1CA, PPP1R11, PPP1R14A, PPP1R15A, PPP1R16A, PPP1R35, PPP1R7, PPP2CA, PPP2R1A, PPP4C, PPP5C, PQBP1, PRADC1, PRDX1, PRDX2, PRDX3, PRDX5, PRDX6, PRELID1, PRKAB1, PRKAG1, PRKCD, PRMT1, PRMT7, PRPF31, PRPSAP1, PRPSAP2, PRR13, PSAP, PSAT1, PSENEN, PSMA1, PSMA5, PSMA7, PSMB1, PSMB3, PSMB5, PSMB6, PSMB7, PSMB8, PSMC2, PSMC3, PSMC4, PSMC5, PSMD3, PSMD4, PSMD6, PSMD7, PSMD8, PSME1, PSME2, PSMG4, PTGR1, PTOV1, PTP4A1, PTPA, PTPMT1, PTRH1, PTRHD1, PTS, PUF60, PXMP4, PYCR2, PYM1, PYURF, QDPR, QPCT, QPRT, QTRT1, RAB10, RAB11A, RAB11B, RAB13, RAB18, RAB1B, RAB20, RAB29, RAB31, RAB34, RAB38, RAB4A, RAB4B, RAB5C, RAB7A, RAB9A, RABAC1, RAD23A, RAD51C, RALA, RALBP1, RALY, RALYL, RAMP3, RAP1GAP, RAPGEF4, RARRES2, RASD1, RBBP7, RBFA, RBKS, RBM42, RBM47, RBP1, RBP4, RBP7, RDH11, RDX, REEP5, REEP6, RER1, RERG, RERGL, REX1BD, RGN, RGS1, RGS2, RGS5, RGS9, RHBDD2, RHEB, RHOA, RHOC, RHOT2, RIC3, RIDA, RILPL2, RIMS2, RITA1, RMDN2, RMDN3, RNASE1, RNASEH2C, RNF128, RNF14, RNF141, RNF145, RNF167, RNF181, RNF5, RNF7, RNH1, ROGDI, ROMO1, RORA, RPAIN, RPL13, RPL18, RPL26L1, RPL3, RPL36, RPL36AL, RPL8, RPP25L, RPP40, RPRM, RPS10, RPS15, RPS19BP1, RPS26, RPS27L, RPUSD3, RRAGA, RRP7A, RTCB, RTF1, RTF2, RTL8A, RTL8B, RTN4, RTRAF, RUNDC3B, RWDD1, RWDD4, SAMM50, SAR1B, SARAF, SAT1, SAT2, SCAMP2, SCAMP3, SCAND1, SCARB1, SCCPDH, SCD, SCD5, SCO2, SCOC, SCPEP1, SCRN2, SDF2, SDF4, SDHA, SDHAF1, SDHAF2, SDHAF4, SDHB, SDHC, SDHD, SDR39U1, SEC11C, SEC14L1, SEC23B, SEC61B, SELENOH, SELENOS, SELENOT, SEMA3B, SEPHS2, SEPTIN4, SEPTIN6, SERF2, SERGEF, SERP1, SERPINA5, SERPINB1, SERPINB2, SERPINB6, SF3B5, SFT2D1, SFXN4, SGCE, SGK1, SGSH, SH2B1, SH3BGRL3, SH3BP5, SH3YL1, SHARPIN, SHISA4, SIAH2, SIGLEC11, SIL1, SIPA1, SIRT2, SKAP2, SKIC8, SKP1, SLC16A9, SLC25A11, SLC25A19, SLC25A20, SLC25A29, SLC25A3, SLC25A37, SLC25A38, SLC25A39, SLC25A4, SLC25A5, SLC25A6, SLC29A1, SLC2A8, SLC31A2, SLC33A2, SLC35B2, SLC35F5, SLC39A3, SLC3A2, SLC40A1, SLC41A3, SLC47A1, SLC66A3, SLC8B1, SLIRP, SMAGP, SMAP1, SMARCB1, SMCO4, SMDT1, SMIM10, SMIM10L1, SMIM12, SMIM14, SMIM19, SMIM20, SMIM26, SMIM29, SMIM30, SMPDL3A, SMS, SMUG1, SNAP47, SNAPC2, SNAPIN, SNCG, SNRNP25, SNRPB, SNRPG, SNRPN, SNU13, SNX1, SNX10, SNX17, SNX3, SNX5, SOAT1, SOD1, SOD2, SORBS2, SP100, SPAG7, SPATA20, SPATC1L, SPCS1, SPCS2, SPINT2, SPOCK2, SPP1, SPR, SPRYD4, SPRYD7, SPSB3, SQSTM1, SRA1, SRD5A3, SREBF1, SREBF2, SRGN, SRI, SRP14, SRP9, SRPRA, SSBP4, SSNA1, SSR2, SSR4, SSU72, ST13, ST3GAL4, ST3GAL5, STAB1, STAP2, STAR, STARD10, STIP1, STMP1, STOML2, STRADB, STUB1, STX10, STX18, STX4, STXBP2, SUCLA2, SUCLG1, SUGCT, SULT1A1, SULT2A1, SUMF2, SUMO1, SUPT4H1, SVIP, SYAP1, SYBU, SYF2, SYNGR1, SYNGR2, SYPL1, TADA3, TAF9, TAFA4, TALDO1, TAX1BP1, TAX1BP3, TBCA, TBCB, TBX3, TCEA3, TCEAL1, TCEAL3, TCEAL4, TCF25, TCTA, TECR, TERF2IP, TESC, TEX264, TFB1M, THOC7, THYN1, TIMM13, TIMM17A, TIMM17B, TIMM44, TIMM50, TIMM8B, TIMMDC1, TIMP1, TINF2, TKFC, TKT, TLCD5, TLE5, TM7SF2, TMBIM1, TMBIM4, TMBIM6, TMCO1, TMED1, TMED4, TMEM107, TMEM120A, TMEM134, TMEM138, TMEM147, TMEM14A, TMEM14B, TMEM14C, TMEM150C, TMEM160, TMEM167A, TMEM179, TMEM179B, TMEM18, TMEM205, TMEM208, TMEM219, TMEM220, TMEM222, TMEM223, TMEM230, TMEM242, TMEM25, TMEM256, TMEM258, TMEM38B, TMEM41A, TMEM42, TMEM50A, TMEM52, TMEM59, TMEM70, TMEM80, TMEM9, TMSB4X, TMX2, TNFRSF14, TNIP1, TOLLIP, TOM1, TOM1L1, TOMM22, TOMM34, TOMM7, TOR1A, TPD52L1, TPI1, TPM2, TPMT, TRADD, TRAP1, TRAPPC1, TRAPPC2B, TRAPPC2L, TRAPPC3, TRAPPC4, TRAPPC6A, TREM2, TREX1, TRIP10, TRMT112, TRMT6, TRPT1, TRUB2, TSC22D1, TSC22D3, TSC22D4, TSEN34, TSFM, TSG101, TSLIG1, TSNAX, TSPAN12, TSPAN13, TSPAN31, TSPAN7, TSPO, TSPYL2, TSR2, TST, TSTD1, TTC1, TUBA4A, TUBB4A, TUFM, TUSC2, TUSC3, TXN2, TXNDC17, TXNL1, TXNRD2, TYROBP, TZMP1, UBA5, UBAP1, UBB, UBC, UBE2B, UBE2D1, UBE2D2, UBE2D4, UBE2I, UBE2V2, UBL5, UBXN1, UBXN4, UBXN6, UCHL3, UFC1, UFD1, UFSP2, UNC119, UNG, UPF3A, UPP1, UQCC2, UQCC3, UQCC4, UQCC5, UQCC6, UQCR10, UQCR11, UQCRB, UQCRC1, UQCRC2, UQCRFS1, UQCRQ, URM1, UROD, USB1, USE1, USP48, UXT, VAMP2, VAMP3, VAMP5, VAPA, VAT1, VAT1L, VCP, VDAC1, VDAC2, VDAC3, VEPH1, VKORC1, VMA22, VPS28, VPS29, VPS4A, VRK3, VSIG4, VSNL1, VSTM4, VWA5A, WASHC3, WBP2, WDR13, WDR18, WDR20, WDR45, WDR45B, WDR83OS, WDSUB1, XRCC6, XTBD1, YEATS4, YIPF3, YTHDF2, YWHAB, ZBED11, ZC3H15, ZCCHC17, ZCRB1, ZDHHC12, ZDHHC3, ZDHHC4, ZFAND2A, ZFAND6, ZFP36, ZFPL1, ZFTRAF1, ZMAT5, ZNF226, ZNF275, ZNF331, ZNF428, ZNF511, ZNF524, ZNF580, ZNF593, ZNF836, ZNHIT1, ZNHIT3, ZNRD2, ZSWIM7
